Paper: PMC6602187
Source: Rummagene, which extracts columns of genes from supplementary tables. Genes are given as human symbols even where the study used another organism, and not in the table's order.

Column: pone.0218736.s003.xls-Fig_1-Measure
Caption: Raw quantitative data of the results.(XLS)  Click here for additional data file
Genes (7): IL6 MT-CO2 CXCL8 IL1A CASP1 TNF IL17A

Column: pone.0218736.s003.xls-Fig_7-Genes
Caption: Raw quantitative data of the results.(XLS)  Click here for additional data file
Genes (6): RIPK3 RIPK1 MAP1LC3A BAX BCL2 ULK1

Column: pone.0218736.s001.docx-0-Genes
Caption: Kit (Bioline, MA, USA). The cDNA was amplified for 35 cycles using specific primers (**S1 Table**)  List of primers.(DOCX)  Click here for additional data file
Genes (14): HAS3 HAS2 TLR4 MT-CO2 CD44 HAS1 BAX CXCL8 BCL2 GAPDH ULK1 IL6 IL17A CAMP
